Paper: PMC6196572 (part 3 of 4)
Gene lists read by software from the paper's tables and supplementary files (Rummagene). Names were converted to human gene symbols, whatever the organism studied; row order is not kept.

Column: 13148_2018_555_MOESM7_ESM.xlsx-Differentially_Expressed_Genes-gene_id
Caption: < 0.05, ≥ 2-fold change (Fig. 5a, Additional file 5: Dataset 2, Additional file **7**)  Dataset 5: Gene expression in colon tumors vs. matched normal colon samples (TCGA RNA-seq). Calculated FPKM value for each gene in each sample is provided. Analysis of differentially expressed and statistically significant genes is provided. (XLSX 35769 kb)
Genes (2353): A1CF A2M ABCA1 ABCA5 ABCA8 ABCB1 ABCB6 ABCC1 ABCE1 ABCG2 ABHD16B ABHD17A ABHD3 ABHD5 ABI3 ABI3BP ABLIM2 ABLIM3 ACAA2 ACACB ACADM ACADS ACAP1 ACAP3 ACAT1 ACBD6 ACD ACE ACE2 ACHE ACKR1 ACOX1 ACSF2 ACSM3 ACTA1 ACTA2 ACTG2 ACTL10 ACTR3B ACTR5 ACVRL1 ACYP1 ADA ADA2 ADAM28 ADAM8 ADAMDEC1 ADAMTS1 ADAMTS2 ADAMTSL4 ADAP2 ADAT3 ADCK5 ADCY3 ADCY5 ADCY9 ADGRG1 ADH1A ADH1B ADH1C ADH6 ADISSP ADRA2A ADRM1 ADTRP AEN AFMID AGAP3 AGAP6 AGFG2 AGO2 AGR3 AGRN AGT AGTRAP AHCY AHCYL2 AHNAK AIF1 AIRIM AKAP12 AKAP19 AKAP9 AKR1B10 AKR1C1 AKR1C2 AKR1C3 AKT3 ALCAM ALDH1A1 ALDH4A1 ALG3 ALKBH2 ALPI ALYREF AMDHD2 AMN AMOT AMPD2 ANAPC11 ANAPC7 ANK3 ANKMY1 ANKRD12 ANKRD13A ANKRD13B ANKRD13D ANKRD16 ANKRD39 ANKRD40CL ANKRD44 ANKS6 ANO1 ANO10 ANO9 ANPEP ANTKMT ANTXR2 ANXA3 AOC3 AP1S1 AP1S2 APBA3 APBB1 APBB1IP APC APCDD1 APOBEC3B APOBR APOD APPL2 AQP11 AQP7 AQP8 AREG ARFGAP1 ARHGAP10 ARHGAP15 ARHGAP25 ARHGAP30 ARHGAP39 ARHGAP4 ARHGAP42 ARHGAP44 ARHGAP8 ARHGAP9 ARHGEF18 ARHGEF19 ARHGEF25 ARHGEF37 ARHGEF6 ARL14 ARL4D ARMC10 ARMC6 ARMCX1 ARPIN-AP3S2 ARRB1 ARRDC1 ARRDC4 ARSL ARVCF ASAP3 ASB2 ASF1B ASIC1 ASNS ASPSCR1 ASXL1 ATAD2 ATAD3A ATAD3B ATAT1 ATG101 ATIC ATL1 ATOH1 ATOSA ATP11A ATP2A3 ATP2B1 ATP2B4 ATP6V1F ATP7B ATP8A1 ATP8B1 ATP8B2 ATRIP AURKA AURKB AXIN2 AXL AZGP1 B3GALT4 B3GALT5 B3GALT6 B3GNT6 B3GNT7 B3GNT8 B4GALNT2 B4GALNT3 B4GALT7 B9D1 BACE2 BAMBI BARX2 BBLN BCAR3 BCAS1 BCL2 BCL2L11 BCL2L12 BCL2L15 BCS1L BDH2 BDKRB1 BDKRB2 BEST4 BEX4 BGN BHLHE41 BID BIN2 BIRC3 BIRC5 BMERB1 BMF BMP2 BMP3 BMP4 BOC BOD1 BOLA2B BOP1 BRAT1 BRIX1 BST1 BTBD3 BTK BTNL3 BTNL8 BUB1 BUB3 BYSL C11orf86 C16orf54 C16orf89 C18orf32 C19orf33 C1QA C1QB C1QTNF12 C1QTNF5 C1orf115 C1orf162 C1orf21 C1orf210 C1orf53 C2 C3orf70 C7 C8G CA12 CA2 CA4 CA7 CAB39 CAD CADM3 CALB2 CALCOCO2 CALD1 CAMK2D CAMK2N1 CAPN13 CAPN2 CAPN5 CAPN9 CAPS CARS2 CASD1 CASP5 CASP7 CAVIN1 CAVIN2 CBFB CBX3 CBX4 CBX7 CBX8 CCDC152 CCDC57 CCDC68 CCDC69 CCDC80 CCDC85B CCDC86 CCDC88B CCL13 CCL14 CCL19 CCL20 CCL21 CCL24 CCL28 CCL3 CCL5 CCN5 CCNA2 CCNB1 CCNB1IP1 CCNB2 CCND1 CCNE1 CCNF CCNG2 CCNI2 CCNJ CCNL2 CCNO CCNQ CCNYL1 CCPG1 CCT2 CCT3 CCT4 CCT6A CCT7 CD163 CD163L1 CD2 CD209 CD247 CD27 CD276 CD2AP CD302 CD320 CD33 CD36 CD37 CD3D CD3E CD4 CD44 CD46 CD48 CD52 CD53 CD55 CD6 CD69 CD7 CD79A CD79B CD8A CDC14A CDC20 CDC25A CDC25B CDC42EP3 CDC45 CDC50B CDC6 CDCA3 CDCA4 CDCA5 CDCA7 CDCA8 CDH11 CDH3 CDHR2 CDHR5 CDIP1 CDK1 CDK2 CDK4 CDK5 CDK5RAP1 CDK5RAP3 CDK8 CDKL1 CDKN2B CDKN3 CDT1 CEACAM1 CEACAM7 CEBPB CELSR1 CEMIP CENPH CENPM CENPN CENPW CEP250 CEP55 CEP72 CES2 CES3 CFB CFD CFH CFHR1 CFI CFL2 CFP CGN CHAC1 CHAF1A CHCHD2 CHCHD5 CHCHD6 CHEK1 CHGA CHGB CHI3L1 CHP1 CHP2 CHPF CHRDL1 CHST15 CHST5 CHTF18 CHURC1-FNTB CIAO2B CIDEC CILP CIPC CITED2 CKAP2 CKLF CKS1B CKS2 CLBA1 CLCA1 CLCA4 CLCN2 CLCN7 CLDN1 CLDN23 CLDN5 CLDN8 CLEC10A CLEC2D CLEC3B CLIC2 CLIC3 CLIC5 CLIP3 CLIP4 CLK2 CLMN CLMP CLPB CLPP CLU CLYBL CMBL CMKLR1 CMSS1 CMTM7 CMTM8 CNIH4 CNKSR3 CNN1 CNN2 CNNM2 CNNM4 CNRIP1 CNTFR CNTN4 COL12A1 COL14A1 COL17A1 COL1A1 COL1A2 COL3A1 COL4A1 COL5A1 COL5A2 COLEC12 COLGALT1 COMT CORO2A COX7A1 COXFA4L2 COXFA4L3 CPA3 CPEB2 CPED1 CPM CPNE1 CPQ CPSF1 CPSF4 CPT1A CPT2 CRACD CREBRF CROT CRYAB CSAD CSE1L CSF1R CSF2RB CSNK1E CSNK2A2 CSRP1 CTPS1 CTSF CTSG CTSH CTSS CTSW CTU2 CXCL1 CXCL12 CXCL3 CXXC5 CYBRD1 CYP2S1 CYP4F12 CYRIA CYTH4 CYTIP CYYR1 D2HGDH DAAM2 DBNDD1 DCAF13 DCAF15 DCN DCPS DCUN1D2 DDIT4 DDR2 DDX11 DDX21 DDX31 DDX39A DDX55 DDX56 DDX60 DECR1 DEF8 DEFB1 DEGS2 DEMA1 DENND1C DENND5B DES DFFB DGAT2 DGKA DGKZ DHCR7 DHDDS DHRS11 DHRS9 DHX30 DHX34 DISP2 DIXDC1 DKC1 DMD DMKN DMXL1 DNAAF5 DNAJB5 DNAJC2 DNASE1L3 DNMT1 DNPH1 DNTTIP1 DOCK10 DOCK2 DOCK6 DOCK8 DOK2 DONSON DORIP1 DPCD DPH2 DPH7 DPM3 DPP7 DPT DPYD DPYSL3 DSC2 DSN1 DST DTD1 DTNB DTX2 DTYMK DUS1L DUS3L DUSP1 DUSP10 DUSP14 DUSP18 DUSP2 DUSP4 DVL1 DXO DYNC2I2 DYRK2 E2F1 E2F5 E2F6 E4F1 EAF2 EBI3 EBP EBPL ECE1 ECE2 ECI2 ECRG4 ECSCR ECT2 EDIL3 EDN3 EDNRB EEF1AKMT1 EEF1D EEF1E1 EEF2 EEPD1 EFEMP1 EFNA3 EGLN3 EHHADH EHMT2 EIF2S2 EIF3B EIF3E EIF4A1 EIF4E3 EIF4EBP1 EIF5AL1 EIF6 ELMO1 ELN ELOB ELOVL5 EMB EMC8 EMP1 ENC1 ENDOD1 ENGASE ENHO ENOPH1 ENPP1 ENPP2 ENTPD5 ENTPD6 ENTPD8 ENTR1 ENTREP2 EPAS1 EPB41L3 EPB41L4A EPB41L4B EPHA1 EPHA10 EPHA2 EPHB2 EPHB3 EPHB4 EPHX2 ERBIN ERGIC3 ERLN ERO1A ETFDH ETHE1 ETS1 ETS2 ETV4 EVA1B EVI2A EVI2B EVL EVPL EXOC6B EXOSC2 EXOSC3 EXOSC4 EXOSC5 EXOSC7 EXOSC8 EZH2 F12 F13A1 F2R F2RL1 FABP1 FABP2 FABP4 FADS2 FADS3 FAM107A FAM107B FAM117A FAM156A FAM156B FAM161B FAM162A FAM174C FAM221A FAM241B FAM89A FANCA FANCG FANCI FARP1 FASN FASTKD4 FAU FAXDC2 FBL FBLIM1 FBLN1 FBLN5 FBXL6 FBXL8 FBXO22 FBXO32 FBXW9 FCGBP FCGR2B FDXR FEN1 FER1L6 FERMT1 FERMT2 FEZ1 FEZ2 FGD2 FGD4 FGFR1 FGFR2 FGFR4 FGFRL1 FGGY FGL2 FHL1 FIRRM FITM2 FKBP10 FKBP1B FLI1 FLNA FLVCR2 FMNL2 FMO4 FMO5 FNBP1 FNDC10 FNIP2 FOLR2 FOS FOXA2 FOXF1 FOXF2 FOXM1 FOXN3 FOXO4 FOXP4 FOXRED2 FPGS FRMD1 FRMD3 FRMD4B FRZB FSCN1 FSTL3 FTSJ1 FUCA1 FXN FXYD1 FXYD3 FXYD5 FXYD6 FYB1 G6PC3 GAB1 GABARAPL1 GALK1 GALM GALNT12 GALNT6 GAPDH GAREM1 GARIN5A GAS7 GATD1 GBA3 GBP2 GBP3 GCAT GCG GCNT2 GCNT3 GCSH GDF15 GDPD2 GDPD3 GDPD5 GET4 GFUS GGH GGT6 GGTA1 GIMAP1 GIMAP4 GIMAP5 GIMAP6 GIMAP7 GIMAP8 GINM1 GINS1 GINS2 GINS3 GJB3 GLIPR2 GLOD5 GLP2R GLRX3 GLTP GMFG GMPR GNA11 GNA13 GNAI1 GNAL GNAO1 GNB1L GNG11 GNG12 GNG2 GNG7 GNL3 GNL3L GOLM1 GOLT1A GPA33 GPC1 GPCPD1 GPD1L GPER1 GPR15 GPR15LG GPR183 GPR34 GPR35 GPSM2 GPT GPT2 GPX1 GPX2 GPX3 GPX4 GRAMD1A GRAMD2B GRAMD4 GRB10 GRB7 GREM2 GRINA GRPEL2 GSN GSTM2 GSTM5 GSTP1 GTF2IRD1 GTF3A GTPBP3 GTPBP4 GTPBP6 GTSE1 GUCA2A GUCA2B GUK1 GYPC GZMA GZMB GZMM H1-2 H2AC25 H2AX H2AZ1 H4C14 H4C15 HACD3 HACD4 HAGHL HAPLN3 HAUS5 HAUS7 HBB HCFC2 HCLS1 HDGFL3 HEATR5A HELZ2 HENMT1 HEPACAM2 HERC3 HES4 HES6 HGD HGH1 HHEX HHLA2 HIGD1A HILPDA HK2 HLA-DOA HLA-DQA1 HLA-DQA2 HLA-G HM13 HMBS HMGA1 HMGCS2 HMOX1 HNF4G HOXB13 HOXB6 HOXD1 HPDL HPGD HPGDS HRCT1 HSD11B2 HSD17B10 HSD17B11 HSD17B2 HSD17B6 HSD17B7 HSP90AB1 HSPA2 HSPA8 HSPB2 HSPB6 HSPB8 HSPBP1 HSPD1 HSPE1 HSPH1 HTRA3 HVCN1 HYAL2 HYCC2 IARS1 IDH3G IDUA IER3 IER5L IFI44 IFI6 IFITM1 IFITM2 IFITM3 IFRD2 IGF2 IGFBP3 IGFBP6 IGLL1 IGLL5 IGSF3 IGSF9 IKZF1 IL10RA IL16 IL17RB IL1R1 IL2RB IL33 IL6R IL6ST IMP4 IMPA1 IMPDH1 INTS13 INTS7 IPO4 IPO5 IQGAP2 IQGAP3 IRAG1 IRAK1 ISX ISYNA1 ITGA2 ITGA4 ITGA7 ITGAL ITGB7 ITIH5 ITLN1 ITLN2 ITM2A ITM2C ITPKB JAG2 JAM2 JAM3 JAML JAZF1 JCHAIN JMJD4 JOSD1 JPH1 KANK2 KAT2A KAT2B KBTBD11 KCNE3 KCNMA1 KCNMB1 KCNN4 KCNQ1 KCNS3 KCTD12 KCTD13 KCTD14 KCTD9 KDELR3 KDM1A KHDC4 KIAA0513 KIAA1671 KIF12 KIF13B KIF1C KIF23 KIF2C KIF4A KIF9 KIFC1 KIFC2 KIFC3 KIT KLF4 KLF9 KLHDC8B KLHL36 KLK1 KLRB1 KNSTRN KPNA2 KRT20 KRT7 KRT80 KRTCAP3 KTN1 L1CAM LAG3 LAGE3 LAMA5 LAPTM4B LARGE1 LARGE2 LAS1L LCN2 LCP1 LDHB LDHD LENG8 LFNG LGALS2 LGALS3 LGALS4 LGALS9B LGALS9C LGI4 LGR4 LIAT1 LIF LILRB5 LIMA1 LIMK1 LIMS2 LIPG LIPH LITAF LMBRD1 LMNB2 LMO2 LMOD1 LOC728392 LONP1 LOXL1 LOXL2 LPAR1 LPAR2 LPCAT1 LPCAT3 LPIN3 LPP LRFN4 LRP11 LRP3 LRP4 LRRC1 LRRC14 LRRC19 LRRC20 LRRC31 LRRC61 LRRC66 LRRC75A LRRC8E LRRFIP2 LSM2 LSM7 LSP1 LTB LTK LXN LY6E LY6G5B LY86 LY96 LYAR LYPD8 LYVE1 MAB21L2 MACIR MACROD1 MAD2L1 MAD2L2 MADCAM1 MAF MAGEH1 MAGI3 MALL MAMDC2 MAN1A1 MAN1C1 MANEAL MAOA MAOB MAP4K1 MAPK8IP3 MARCKS MARCKSL1 MARS2 MARVELD3 MATCAP1 MATK MATN2 MB MBNL1 MBOAT1 MCM2 MCM3 MCM4 MCM5 MCM7 MDFI MDFIC ME1 MEF2C MEIS1 MELK MELTF MEP1A MEST MET METRN METTL1 METTL26 MEX3D MFAP2 MFAP4 MFAP5 MFNG MFSD12 MGAT4A MGLL MGP MGRN1 MIB2 MICAL2 MICOS10-NBL1 MID1IP1 MIDEAS MIER1 MIER3 MIF MISP MLST8 MMP11 MMP12 MMP14 MMP28 MMP7 MMP9 MMRN2 MND1 MOB3B MOCS1 MOCS3 MOGAT2 MORC4 MPC1 MPEG1 MPG MRC1 MRGBP MRGPRF MROH6 MRPL17 MRPL23 MRPL36 MRPL4 MRPL53 MRPL55 MRPL57 MRPS12 MRPS17 MRPS2 MRPS23 MRPS24 MRPS26 MRPS34 MRTO4 MS4A4A MS4A6A MS4A7 MS4A8 MSH5 MSI2 MSLN MSRA MSRB3 MSTO1 MT1E MT1F MT1G MT1H MT1M MT1X MT2A MT3 MTERF3 MTG1 MTG2 MTHFD1L MTHFD2 MTM1 MUC13 MUSTN1 MVD MXD1 MXI1 MYBBP1A MYBL2 MYC MYDGF MYH11 MYL6B MYL9 MYLK MYO15B MYO1A MYO1D MYORG MYZAP MZB1 MZF1 MZT1 MZT2A NAA10 NAAA NAALADL1 NAP1L1 NAT1 NAT10 NAT2 NAT9 NBEAL2 NBL1 NBPF1 NCAPD3 NCAPG2 NCAPH NCF1 NCKAP1L NCLN NDN NDRG1 NDRG2 NDUFAF8 NDUFC2-KCTD14 NDUFS7 NEBL NEDD4L NEDD9 NEGR1 NEK2 NEK6 NELFCD NEU4 NEURL1 NEURL1B NFE2L3 NHERF1 NHERF4 NHP2 NHSL1 NIBAN1 NICOL1 NID2 NIFK NIP7 NIPAL1 NKRF NKX2-3 NLE1 NMB NMD3 NME1 NME2 NME4 NMRAL1 NOB1 NOC2L NOC4L NOL3 NOL6 NOLC1 NOM1 NONO NOP16 NOP2 NOP56 NOP58 NOS3 NOSIP NOTCH1 NOTCH3 NOXO1 NPEPL1 NPM3 NPRL3 NQO2 NR2C2AP NR2F1 NR3C1 NR3C2 NR5A2 NRP2 NSDHL NSUN5 NT5DC2 NTAQ1 NTHL1 NTMT1 NTN1 NUDCD1 NUDT1 NUDT14 NUDT8 NUP188 NUP210 NUP37 NUSAP1 NUTF2 NXN NXT1 OAS3 OASL OAT OCEL1 ODC1 OGN OGT OIP5 OLFM1 OLFML1 OLFML2A OLFML2B OPN3 ORAI1 ORC1 ORC6 OSBPL1A OTC OTOP2 OXLD1 P2RX1 P2RY1 P2RY14 P3H1 P3H2 P3H4 P4HTM PABPC1 PABPC3 PACC1 PACSIN2 PADI2 PAFAH1B3 PAFAH2 PAG1 PAICS PALD1 PALLD PALM PALS1 PAM16 PAMR1 PANK3 PAPSS2 PAQR4 PAQR5 PAQR8 PARD6A PARM1 PBK PBLD PBX1 PBXIP1 PCBP4 PCED1A PCID2 PCK1 PCLAF PCNA PCSK1N PCSK5 PCSK9 PDCD2L PDCD4 PDCD5 PDE2A PDE3A PDE4D PDE5A PDE8A PDE9A PDF PDGFD PDGFRA PDGFRB PDK4 PDLIM3 PDP1 PDPN PDRG1 PDZRN3 PELI2 PEMT PER1 PER3 PERP PES1 PEX10 PEX11A PEX26 PFDN2 PGAM5 PGCKA1 PGD PGF PGGHG PGM1 PGM5 PGP PHB1 PHF19 PHF7 PHGDH PHGR1 PHLDA1 PHLDA2 PHLPP2 PHYH PI16 PI3 PID1 PIDD1 PIEZO1 PIGR PIGU PIGZ PIK3CD PILRB PINK1 PIP5K1B PITPNM3 PITX1 PJA2 PKIB PKIG PKM PKMYT1 PLA2G10 PLAAT2 PLAAT3 PLAC8 PLAC9 PLAGL2 PLAU PLCB4 PLCD1 PLCD3 PLCE1 PLCG1 PLCG2 PLCL2 PLD1 PLEK2 PLEKHA7 PLEKHB1 PLEKHG5 PLEKHG6 PLEKHO1 PLK1 PLK2 PLK3 PLN PLOD2 PLOD3 PLP1 PLPP1 PLPP2 PLPP3 PLS1 PLS3 PLSCR4 PLXNA1 PLXNA3 PLXNB1 PMEPA1 PMP22 PMPCA PNMA1 PNO1 PNPT1 POC1A PODXL PODXL2 POLA2 POLD1 POLD2 POLD4 POLM POLR1B POLR1C POLR1D POLR1G POLR1H POLR2D POLR2G POLR2I POLR2L POLR3E POLR3H POLR3K POLRMT PORCN POTEE POU2AF1 PPA1 PPAN PPARGC1A PPARGC1B PPIA PPIAL4G PPIH PPIL1 PPM1H PPM1L PPP1R12B PPP1R13L PPP1R14A PPP1R14B PPP1R14D PPP1R16B PPP1R35 PPP2R3A PPP4C PPRC1 PQBP1 PRC1 PRDX2 PRDX4 PRDX6 PRELID2 PRELP PRICKLE3 PRIM1 PRKACB PRKAR1B PRKAR2B PRKCB PRKG1 PRMT1 PRMT3 PRMT7 PRNP PROCR PROSER1 PRPF6 PRPH PRPS1 PRR15 PRR7 PRSS22 PRUNE2 PSAT1 PSMA7 PSMB5 PSMG1 PSMG3 PSMG4 PSPH PSRC1 PTCD1 PTDSS2 PTGDR2 PTGDS PTGER4 PTGES2 PTGR1 PTGS1 PTK2B PTK7 PTN PTP4A3 PTPN21 PTPRC PTPRH PTPRR PTRH1 PTTG1 PUF60 PUM3 PUS1 PUS7 PUSL1 PVR PXMP2 PYCR1 PYCR3 PYY QPCT QPRT QSOX2 QTGAL QTRT1 RAB15 RAB27A RAB30 RAB37 RAB3D RAB5IF RABEPK RAC3 RACGAP1 RACK1 RAD54L RAE1 RAI2 RAN RANBP1 RANGAP1 RAP1A RAPGEFL1 RARG RASD2 RASGRP2 RASL12 RASSF2 RASSF5 RASSF6 RAVER2 RBCK1 RBKS RBM28 RBM47 RBP1 RBP5 RCAN1 RCAN2 RCBTB1 RCC1 RCCD1 RCL1 RCN1 RCN3 RCSD1 RDH5 RECQL4 REG4 REP15 RETREG1 RETSAT REX1BD RFC3 RFC4 RFWD3 RGL1 RGL2 RGMA RGS10 RGS16 RGS2 RGS5 RHBDF1 RHBDF2 RHOD RHOF RHOU RHPN1 RILP RIN1 RIOK3 RIPK2 RLIM RMDN2 RNASEH2A RNASEL RNF125 RNF126 RNF152 RNF208 RNF43 ROMO1 RPIA RPL10 RPL13 RPL18 RPL18A RPL21 RPL22L1 RPL26L1 RPL27 RPL28 RPL29 RPL35 RPL35A RPL36 RPL36A RPL37 RPL37A RPL38 RPL39 RPL7 RPL7A RPL8 RPLP0 RPLP1 RPLP2 RPN2 RPP40 RPS10 RPS11 RPS14 RPS15 RPS16 RPS18 RPS19 RPS2 RPS21 RPS28 RPS3 RPS3A RPS4X RPS5 RPS6 RPS6KA5 RPS7 RPS8 RPSA RPUSD1 RPUSD4 RRM2 RRP1 RRP12 RRP9 RRS1 RSAD2 RTEL1 RTKN RTN1 RTN4R RUBCNL RUNX1 RUVBL1 RUVBL2 S100A11 S100A2 S100A9 S100B S100P S1PR1 SAC3D1 SACK1D SAMD10 SAMD13 SAMD4A SAMD9 SAMSN1 SAPCD2 SASH3 SBNO2 SCAMP2 SCAMP5 SCARA5 SCARB1 SCD SCG2 SCGB2A1 SCGN SCIN SCLY SCML1 SCN1B SCP2 SCUBE2 SDCBP2 SDF2L1 SECTM1 SELENBP1 SELENOP SEMA3F SEMA3G SEMA6A SEMA6D SERPINE1 SERPINE2 SERPINH1 SESN1 SESN2 SETD6 SEZ6L2 SF3B3 SFRP1 SFRP2 SGCA SGCE SGK1 SGK2 SH3BGR SH3BGRL SH3BGRL2 SH3BP4 SH3PXD2B SHB SHISA5 SHLD1 SHMT2 SHROOM3 SI SIAE SIGLEC1 SIGMAR1 SINHCAF SIPA1L2 SIT1 SIVA1 SKA3 SKP2 SLAMF7 SLC11A2 SLC12A2 SLC12A8 SLC13A2 SLC16A9 SLC17A4 SLC17A9 SLC19A1 SLC19A2 SLC1A1 SLC1A5 SLC20A1 SLC22A17 SLC22A23 SLC22A5 SLC23A1 SLC25A10 SLC25A15 SLC25A20 SLC25A22 SLC25A23 SLC25A29 SLC25A32 SLC25A34 SLC25A42 SLC25A6 SLC26A2 SLC26A3 SLC29A1 SLC29A2 SLC2A1 SLC2A13 SLC2A5 SLC2A8 SLC30A4 SLC31A2 SLC33A2 SLC35D1 SLC35E4 SLC35G1 SLC36A1 SLC37A2 SLC38A5 SLC39A10 SLC39A4 SLC39A5 SLC3A1 SLC3A2 SLC41A2 SLC43A1 SLC44A4 SLC46A1 SLC46A3 SLC4A2 SLC4A4 SLC51B SLC52A2 SLC5A6 SLC60A1 SLC6A6 SLC6A9 SLC7A1 SLC7A5 SLC7A6 SLC9A1 SLC9A2 SLC9A3 SLC9A9 SLCO2A1 SLCO4A1 SLIT3 SLMAP SMAD6 SMAD7 SMCHD1 SMIM14 SMIM24 SMIM3 SMOC2 SMOX SMPD1 SMPD3 SMPDL3A SMTN SMYD2 SMYD3 SMYD5 SNCG SND1 SNORC SNRPA1 SNRPB SNRPD2 SNRPE SNRPF SNRPG SNTB1 SNURF SNX24 SOCS2 SOCS6 SOD3 SORBS1 SORBS2 SORD SOS2 SOSTDC1 SOWAHB SOX4 SOX9 SPARC SPARCL1 SPART SPATA33 SPC24 SPC25 SPECC1 SPECC1L SPHK1 SPIB SPIN4 SPINDOC SPINK4 SPMIP4 SPN SPNS2 SPON2 SPP1 SPPL2A SPRY4 SPTBN2 SPTLC3 SQLE SQOR SRD5A3 SRI SRM SRPX SRPX2 SRSF7 SS18L1 SSBP2 SSBP4 SSC5D SSPN SST ST3GAL2 ST6GALNAC1 ST6GALNAC6 STAB1 STBD1 STIP1 STK17B STK36 STMN2 STOM STPG1 STX16 STX19 STXBP1 STYK1 SUCLG2 SUGCT SULF1 SULT1A1 SULT1A2 SULT1A4 SULT1B1 SULT2B1 SUSD3 SUSD6 SUV39H1 SVIL SYNC SYNE3 SYNGR1 SYNM SYNPO SYNPO2 SYP SYT11 SYT7 SYTL1 SYTL2 TAF1D TAGAP TAGLN TAMM41 TARBP1 TARBP2 TBC1D10C TBC1D16 TBC1D9 TBCD TBL3 TCEA3 TCEAL3 TCEAL7 TCF21 TCF3 TCF7 TCF7L1 TCFL5 TCN2 TDP2 TEAD4 TEDC2 TEF TEK TELO2 TENT5C TEP1 TESC TESK2 TEX10 TEX30 TFAP4 TFDP1 TFF1 TGDS TGFB1I1 TGFBI TGFBR3 TGIF2 THBS2 THEM6 THOC3 THOP1 THY1 TIMM13 TIMM17B TIMM50 TIMM8A TIMP1 TINAG TIPE2 TIPE3 TK1 TKT TLCD1 TLCD2 TLCD3A TLCD4 TLE2 TLE4 TLR1 TLR3 TM6SF2 TM7SF2 TMC6 TMCC3 TMEM100 TMEM131 TMEM132A TMEM140 TMEM147 TMEM158 TMEM160 TMEM161A TMEM171 TMEM185B TMEM187 TMEM201 TMEM220 TMEM236 TMEM238 TMEM238L TMEM25 TMEM253 TMEM273 TMEM35A TMEM37 TMEM47 TMEM52 TMEM61 TMEM63A TMEM63C TMEM82 TMEM9 TMEM97 TMIGD1 TMPRSS2 TMT1A TMT1B TMTC4 TNFRSF10A TNFRSF10B TNFRSF12A TNFRSF17 TNFRSF6B TNFSF10 TNFSF12 TNNC2 TNS1 TNS2 TNS4 TNXB TOM1L2 TOMM34 TOMM40 TOMM5 TONSL TOP1MT TOP2A TOX TP53INP1 TP53INP2 TP53RK TPD52L1 TPD52L2 TPGS1 TPM1 TPM2 TPSAB1 TPSB2 TPSG1 TPST2 TPX2 TRABD TRAF3IP2 TRAF3IP3 TRAF5 TRAIP TRAK2 TRANK1 TRAP1 TRAPPC2L TRAPPC5 TREM2 TRIB3 TRIM16 TRIM27 TRIM28 TRIM29 TRIM31 TRIM36 TRIP13 TRIP6 TRMT1 TRMT112 TRMT2A TRMT61A TROAP TRPM6 TSC22D3 TSEN15 TSEN2 TSHZ1 TSPAN1 TSPAN11 TSPAN18 TSPAN5 TSPAN7 TST TTC22 TTI1 TTLL4 TTYH3 TUBA1B TUBA1C TUBA4A TUBAL3 TUBB3 TUBG1 TXNIP TXNRD3 TYMS UBA52 UBD UBE2C UBE2NL UBE2S UBE2T UBE3D UBTD1 UBXN11 UCHL1 UCHL3 UCKL1 UCN3 UFSP1 UGDH UGGT2 UGP2 UGT1A10 UGT1A8 UGT2A3 UHRF1 UQCC4 UQCC6 URB1 URB2 USP2 UTP14A UTP18 UTP4 VAMP2 VARS1 VAV1 VCAM1 VCAN VEGFA VILL VIP VIPR1 VPS35L VPS4B VSIG2 VSIG4 VSIR VWA1 VWA5A WAS WASHC2A WASHC2C WASL WDR12 WDR13 WDR18 WDR24 WDR4 WDR43 WDR54 WDR62 WDR7 WDR74 WDR77 WDR90 WFDC1 WFS1 WIPF1 WNT5A WSCD1 WWTR1 XAB2 XDH XPO5 XPOT XRCC3 YAE1 YDJC YIF1A YRDC YTHDF1 ZBTB18 ZBTB7B ZBTB7C ZDHHC24 ZEB1 ZEB2 ZER1 ZFP3 ZFYVE28 ZG16 ZMIZ2 ZMYND19 ZNF134 ZNF205 ZNF251 ZNF337 ZNF350 ZNF415 ZNF511 ZNF575 ZNF579 ZNF593 ZNF598 ZNF692 ZNF703 ZNF74 ZNF783 ZNF844 ZNHIT2 ZNRD2 ZNRF3 ZP3 ZPR1 ZSCAN18 ZSWIM4 ZZEF1
